Gene lists read by software from the paper's tables and supplementary files (Rummagene). Names were converted to human gene symbols, whatever the organism studied; row order is not kept.

Genes (1718): A1CF, A2ML1, ABAT, ABCA1, ABCA10, ABCA13, ABCA6, ABCA8, ABCC6, ABLIM2, ACAN, ACAP1, ACE2, ACHE, ACKR3, ACOT11, ACOT2, ACOT4, ACOX2, ACP5, ACSL3, ACSL5, ACSM3, ACSS1, ACTBL2, ACTL10, ACTL8, ADAM19, ADAM20, ADAM28, ADAM32, ADAM8, ADAMTS1, ADAMTS16, ADAMTS6, ADAMTS7, ADAMTS9, ADGRF1, ADGRF4, ADGRG2, ADH1C, ADH4, ADH7, ADIRF, ADM, ADM5, ADRB1, AFAP1L2, AFF2, AGER, AGR3, AGT, AICDA, AK5, AKNAD1, AKR1B10, AKR1C4, ALDOC, ALOX5, ALPK3, AMBP, AMIGO2, AMN, AMPD3, AMTN, AMY2B, ANGPT2, ANGPTL4, ANK1, ANKRD12, ANKRD33B, ANKRD36B, ANKRD36C, ANKRD37, ANKRD62, ANKRD65, ANKS4B, ANO3, ANP32E, ANPEP, ANTXR1, ANTXR2, ANXA3, ANXA6, ANXA8, AOC1, APBA1, APLN, APOC1, APOL1, APOL6, APOM, AR, ARAP3, ARHGAP24, ARHGAP28, ARHGAP30, ARHGAP33, ARHGAP40, ARHGAP42, ARHGDIB, ARHGEF10, ARHGEF19, ARHGEF25, ARHGEF28, ARHGEF39, ARID3A, ARL10, ARL4D, ARMCX2, ARSG, ARSJ, ARSL, ASB15, ASIC1, ASIC2, ASPG, ASPM, ASRGL1, ASS1, ATF3, ATG9B, ATN1, ATOH8, ATP10B, ATP13A4, ATP2A3, ATP2B3, ATP6V1B1, ATP6V1C2, ATP8B2, ATP8B3, AXDND1, AXL, AZGP1, B2M, B3GALT5, B3GNT5, B3GNT6, B3GNT7, B3GNT8, B4GALT4, BACE1, BAIAP3, BBC3, BCAN, BCAS1, BCL11A, BCL2, BCL2A1, BCL2L15, BCO1, BDKRB2, BDNF, BEGAIN, BIRC3, BMF, BMP2, BMP3, BMP4, BMP6, BMP7, BNC2, BNIP5, BPIFA1, BPIFA2, BPIFB1, BTBD16, BTN3A3, C10orf105, C10orf90, C10orf95, C11orf96, C14orf39, C17orf67, C19orf33, C1QTNF1, C1QTNF3, C1R, C1S, C1orf116, C1orf167, C1orf226, C2, C20orf202, C21orf58, C2CD4A, C2orf72, C3orf18, C3orf52, C3orf80, C4BPA, C4BPB, C5, C5orf46, C6orf141, C8orf34, CA11, CA5A, CA8, CA9, CACNA1A, CACNA1C, CACNA2D1, CACNB2, CACNB4, CACNG4, CACNG8, CADM1, CADPS, CALB2, CALY, CAMK1, CAMK1D, CAPN14, CAPN5, CAPN6, CAPN9, CASKIN1, CATSPERT, CAVIN1, CBARP, CCDC110, CCDC146, CCDC160, CCDC175, CCDC18, CCDC28B, CCDC68, CCDC69, CCDC73, CCDC78, CCDC80, CCDC85B, CCDC88A, CCDC9B, CCK, CCL15, CCL20, CCL22, CCL28, CCN5, CCNA2, CCNB2, CCRL2, CD24, CD47, CD5, CD74, CD83, CD84, CDC20, CDC20B, CDC25B, CDC25C, CDC42EP3, CDCA2, CDH13, CDH24, CDH26, CDH3, CDH4, CDHR2, CDIP1, CDK1, CDK18, CDKL5, CDKN1C, CDKN3, CDT1, CEACAM1, CEACAM5, CEACAM6, CEACAM7, CECR2, CELF4, CELF5, CEMIP, CENPE, CENPF, CENPP, CERS1, CFAP210, CFAP43, CFAP47, CFAP74, CFAP96, CFHR3, CGA, CGNL1, CHAC1, CHI3L1, CHL1, CHRM3, CHRNA6, CHST2, CIB2, CIMAP2, CIMAP3, CIMIP2B, CKAP2L, CKB, CLCA2, CLDN1, CLDN10, CLDN2, CLDN23, CLDN3, CLEC19A, CLEC2B, CLGN, CLIC2, CLIC3, CLIC5, CLIC6, CLIP2, CLK1, CLMP, CLNK, CLSTN3, CLU, CLXN, CMKLR2, CMTM3, CNBD1, CNNM1, CNPY1, CNTN1, CNTN3, CNTN5, COL12A1, COL16A1, COL19A1, COL1A1, COL1A2, COL21A1, COL4A1, COL4A3, COL4A4, COL6A6, COL7A1, COL8A1, COL9A2, COL9A3, CORO6, COX6B2, COXFA4L2, COXFA4L3, CPA6, CPEB1, CPM, CPNE7, CPPED1, CRCT1, CREB5, CREBRF, CRLF1, CRYBG2, CSF2RA, CSF3, CSGALNACT2, CSMD2, CSRP2, CST6, CST7, CTAG2, CTCFL, CTH, CTSE, CTSS, CUX2, CXCL1, CXCL14, CXCL16, CXCL17, CXCL8, CXCR4, CXXC4, CXorf58, CYBRD1, CYP19A1, CYP24A1, CYP26B1, CYP27C1, CYP2B6, CYP2C18, CYP2C9, CYP3A5, CYP4X1, CYRIA, CYTIP, DAB2, DACT3, DAPK1, DAPK2, DAPP1, DCLRE1C, DCX, DDC, DENND2C, DENND3, DEPDC1, DEPDC1B, DEPP1, DERL3, DGKE, DGKI, DHRS13, DHRS3, DHRS9, DIPK1B, DIRAS3, DKK1, DLC1, DLGAP5, DMBT1, DMBX1, DNAAF1, DNAH11, DNAH12, DNAH2, DNAH5, DNAI3, DNAJB5, DNAJC12, DNAJC22, DNAJC28, DNALI1, DNASE1, DNER, DOC2B, DOCK4, DOK2, DOK4, DPF1, DPY19L2, DRC1, DRC10, DSCC1, DSE, DTNA, DUOX2, DUSP1, DUSP10, DUSP19, DUSP4, DUSP5, DUSP6, DUSP8, DUSP9, DZIP1, E2F2, E2F7, EBF2, EBF4, ECHDC3, ECM1, EDAR, EDN1, EDN2, EEF1A2, EFCAB13, EFEMP1, EFNA1, EGLN3, EGR1, EHD2, EHD3, EID2B, ELAPOR1, ELF3, ELMO1, ELOVL3, EMCN, EME1, EML6, EMP3, ENKUR, ENO2, ENPP4, ENTPD2, ENTREP1, ENTREP2, EOMES, EPB42, EPHB1, EPHB2, EPHB3, EPHB6, EPHX1, EPOR, EPS8L1, EPS8L3, ERC2, ERCC6L, EREG, ERICH2, ERICH6, ERLN, ERN1, ERO1A, ERP27, ERRFI1, ETNPPL, ETV1, ETV4, ETV5, EVI2B, EYA1, F13A1, F2RL1, F5, FADS1, FADS2, FAIM2, FAM13A, FAM171A2, FAM184A, FAM20A, FAM20C, FAM24B, FAM3D, FAM47E, FANCB, FAR2, FAXDC2, FBLN1, FBP1, FBXL13, FBXO17, FBXO27, FBXO32, FBXO39, FBXW10, FCGBP, FCGR2A, FCGRT, FER1L6, FERMT2, FES, FFAR2, FGB, FGD1, FGD2, FGD3, FGD6, FGF12, FGF13, FGFBP1, FGFR1, FGFR4, FGL1, FHAD1, FHOD1, FHOD3, FIBCD1, FICD, FILIP1, FILIP1L, FLRT3, FLT1, FLT3LG, FLVCR2, FMN1, FMN2, FMNL3, FN1, FOS, FOSL1, FOXA2, FOXA3, FOXB1, FOXD1, FOXJ1, FOXM1, FOXO4, FRAS1, FREM2, FRMD4A, FRY, FSCN1, FSD2, FSTL1, FSTL3, FUT2, FUT4, FUT6, FUT9, FXYD4, FXYD6, FYB1, FYCO1, FYN, FZD7, G0S2, GABBR1, GABRA1, GABRA2, GABRB1, GABRB2, GABRP, GALNT12, GALNT5, GALNTL6, GAMT, GAREM2, GAS2L3, GBP1, GBP5, GCHFR, GCKR, GCNT3, GCOM1, GCSH, GDA, GDF11, GDF15, GEM, GFPT2, GGT5, GGT7, GJB1, GJB4, GJC2, GJC3, GK, GLCCI1, GLDN, GLI2, GLI3, GLIPR2, GLIS2, GLP2R, GLRA3, GLS2, GLUL, GNAZ, GNG4, GOLT1A, GPCPD1, GPR141, GPR146, GPR17, GPR37L1, GPR63, GPR82, GPT2, GPX3, GREB1, GRHL1, GRHL3, GRM1, GRM4, GTF2IRD2, GUCA2B, GUCY1B1, GUCY2C, GXYLT2, GYG2, H2AC21, HAL, HAPLN1, HASPIN, HAVCR2, HBEGF, HDAC5, HDAC7, HDAC9, HEG1, HEMGN, HERC6, HEXIM2, HEY1, HHLA2, HILPDA, HIP1, HJURP, HLA-B, HLA-F, HMGA2, HMGB2, HMGB3, HMGN5, HMMR, HMOX1, HNF1A, HNF4A, HNMT, HOGA1, HOPX, HOXA4, HOXC4, HOXC9, HOXD10, HOXD11, HOXD9, HPGD, HPSE, HS3ST1, HSF4, HSPA6, HSPB1, HSPB8, HSPG2, HTR2B, HTR2C, HTR3A, HTRA1, HTRA3, ICAM1, ID1, IER3, IFI27, IFI44, IFI44L, IFIT2, IFIT3, IGF1, IGFBP3, IGFBP4, IGFBP5, IGFL1, IGFL2, IGFL4, IGSF10, IGSF9, IKZF3, IL11RA, IL17C, IL17RB, IL19, IL1A, IL1B, IL1RN, IL22RA1, IL23A, IL27RA, IL31RA, IL32, IL33, IL36G, IL40, IL6, INHA, INHBA, INHBB, INKA1, INPP5D, INSL4, INSYN2A, INTS6L, IPCEF1, IQGAP2, IRAG1, IRAK3, IRF1, IRF2BPL, IRF9, IRS2, IRX2, IRX3, ISL2, ISYNA1, ITGA1, ITGA11, ITGA2, ITGA5, ITGB2, ITGB8, ITIH2, ITIH4, IVL, IYD, IZUMO4, JAKMIP2, JUN, KAT2B, KAZN, KCNC2, KCNE3, KCNE4, KCNH5, KCNH6, KCNJ12, KCNJ16, KCNJ6, KCNK15, KCNK2, KCNK3, KCNK6, KCNMB1, KCNQ1, KCNQ3, KCNRG, KCP, KCTD16, KCTD6, KDR, KIAA0040, KIAA0513, KIF11, KIF14, KIF15, KIF18A, KIF18B, KIF20A, KIF20B, KIF26A, KIF4A, KIF5C, KIFC1, KIR2DS4, KIR3DL1, KISS1R, KIT, KLF11, KLF12, KLF15, KLF2, KLF6, KLF9, KLHL6, KLK11, KLK12, KLK13, KLK6, KMO, KNL1, KPNA7, KREMEN2, KRT17, KRT23, KRT4, KRT6B, KRT6C, KRT75, KRT80, LAMA1, LAMC2, LAPTM5, LARP6, LASP1NB, LAT2, LBP, LCE3D, LCE3E, LCN2, LCTL, LEAP2, LEKR1, LEMD1, LGALS1, LGALS9, LGALS9B, LGALS9C, LGI4, LGR6, LHX1, LHX9, LINGO1, LINGO2, LIPK, LMOD3, LNP1, LOX, LOXL2, LPAR6, LPCAT4, LPIN2, LRIG1, LRP12, LRP1B, LRP4, LRRC2, LRRC34, LRRC46, LRRC56, LRRC74B, LRRC75A, LRTM3, LTBP2, LTBP3, LXN, LY6G6C, LY75, LYZ, MAB21L4, MACC1, MAF, MAFF, MAGEA10, MAGIX, MAL, MAMDC4, MAP1B, MAP1LC3A, MAP2, MAP3K19, MAP3K8, MAPK10, MARCO, MAST1, MATN3, MB, MB21D2, MBOAT1, MC5R, MCAM, MCTP1, MDK, MED24, MEF2C, MEGF6, MERTK, MESP1, MEX3A, MFSD2A, MGAM, MGAT4C, MGLL, MILR1, MITF, MLLT3, MLXIPL, MMEL1, MMP1, MMP10, MMP24, MMP7, MN1, MND1, MNMIP1, MNS1, MORN3, MPPED2, MRAS, MRC1, MSL3B, MSLN, MSMB, MSRB3, MT1F, MT1X, MT2A, MTCL1, MTFP1, MTMR7, MTSS2, MTTP, MTUS2, MUC1, MUC13, MUC15, MUC16, MUC19, MUC20, MUC21, MUC3A, MUC4, MUC5B, MUC6, MUCL1, MUCL3, MX2, MXD4, MYBL1, MYCN, MYEOV, MYH11, MYH16, MYL9, MYO15A, MYO15B, MYO1A, MYO3B, MYOCD, MYOM1, MYOZ3, MYPN, MYRFL, MYZAP, N4BP3, NAB2, NAGS, NALF1, NAPA, NAV3, NCALD, NCAM1, NCF2, NCF4, NCKAP1L, NCR1, NCR3LG1, NDC80, NDNF, NDRG1, NDUFS2, NEB, NEBL, NECTIN1, NEDD9, NEGR1, NEIL3, NEK2, NEK5, NES, NEU4, NEURL1B, NEUROD2, NEXN, NFASC, NFATC4, NFKBIA, NGEF, NHLH2, NHSL2, NIBAN1, NINJ1, NIPAL4, NKX2-2, NLGN2, NLRC5, NLRP1, NLRP12, NME8, NOG, NOL4, NOMO3, NOS1, NOS1AP, NOS3, NPC1L1, NPFFR1, NPNT, NPTXR, NR1D1, NR1H3, NR4A3, NRIP3, NRP1, NT5DC4, NT5E, NT5M, NTN1, NTN4, NTRK2, NUDT11, NUF2, NUGGC, NUPR1, NWD1, NXN, NXPE3, NXPH4, OAS2, OASL, OAZ3, OBSL1, OCLN, ODAPH, OIP5, OLFM2, OLFML2A, OLR1, OPN3, OPRM1, OPTN, OR5A1, OR8S1, ORAI3, OSBP2, OTULINL, OVOL1, P3H2, P3H3, P4HA1, PADI1, PADI3, PAG1, PAK5, PALD1, PAPPA, PAPPA2, PAPSS2, PAQR6, PAQR8, PARD6B, PAX8, PCDH17, PCDH7, PCDHA12, PCDHB1, PCDHB7, PCDHGA12, PCDHGA8, PCDHGB6, PCED1B, PCGF2, PCK1, PCOLCE2, PCP2, PCSK2, PCSK4, PCSK5, PCSK9, PDE10A, PDE11A, PDE2A, PDE4B, PDE7B, PDE8B, PDE9A, PDGFA, PDGFB, PDGFD, PDGFRA, PDGFRL, PDK1, PDK3, PDK4, PDZD2, PDZK1IP1, PECAM1, PELI1, PFKFB4, PGBD5, PGCKA1, PHACTR1, PHACTR3, PHF1, PHF19, PHGDH, PHGR1, PHLDA1, PI3, PID1, PIF1, PIK3CG, PIK3IP1, PIMREG, PINLYP, PIP4P2, PITPNC1, PIWIL1, PIWIL2, PKHD1, PKM, PLA2G10, PLA2G2A, PLA2G2C, PLA2G2F, PLA2G4D, PLAAT4, PLAC8, PLAT, PLCB4, PLCD1, PLCE1, PLCH2, PLCXD3, PLEKHG1, PLEKHG7, PLEKHH2, PLEKHO2, PLIN5, PLK1, PLK2, PLLP, PLPP1, PLPPR2, PLPPR3, PLXND1, PMCH, PMP22, PNCK, PNLIP, PNLIPRP1, PNPLA3, PODXL, POFUT4, POGLUT2, POU2F2, POU2F3, POU3F3, PPARD, PPARGC1A, PPBP, PPFIA4, PPIC, PPM1M, PPP1R15A, PPP1R18, PPP1R3G, PPP2R3A, PRAME, PRB3, PRDM1, PRDM8, PRG4, PRKD1, PRKN, PROCA1, PROCR, PROS1, PRR36, PRR5L, PRRT1, PRRX2, PRSS12, PRSS2, PRSS22, PRSS23, PSAPL1, PSCA, PSG2, PSMB8, PSMB9, PSORS1C1, PSRC1, PSTPIP2, PTAFR, PTCHD1, PTGER1, PTGER4, PTGES, PTGFR, PTGIR, PTGS1, PTGS2, PTP4A3, PTPN22, PTPN7, PTPRH, PTPRJ, PTPRR, PTRH1, PTTG1, PXDC1, RAB11FIP1, RAB26, RAB27B, RAB30, RAB37, RAB38, RAB3A, RAC3, RAD54L, RADIL, RAET1L, RAG1, RAMP1, RAPGEF3, RAPSN, RARRES1, RARRES2, RASD2, RASGRP1, RASGRP3, RASL10B, RASSF2, RASSF4, RASSF9, RBFOX3, RBP2, RBP4, RBPMS, RBPMS2, RCOR2, RCSD1, RDH5, RDM1, RECQL4, RELL1, RELN, RELT, RERG, RETREG1, RFLNA, RFTN1, RGMA, RGR, RGS17, RGS4, RHBDL2, RHOB, RHOH, RHOU, RIGI, RIMKLB, RIMS2, RINL, RIPPLY3, RNASE1, RNASE7, RND1, RNF122, RNF157, RNF186, RNF223, RNF39, ROPN1L, ROR1, RORA, RORC, ROS1, RPSA2, RPTN, RRM2, RTP1, RTP4, RUMY4, RUNDC3B, RUNX1T1, RWDD3, RYR2, S100A12, S100A7, S100A8, S100A9, S1PR1, S1PR4, SAA1, SAA2, SACK1D, SAMD4A, SAMD9, SAMD9L, SAPCD2, SAT1, SBK1, SCARA3, SCD5, SCGB2A1, SCGB3A2, SCIMP, SCIN, SCN1B, SCN3A, SCN8A, SCRG1, SCX, SDC3, SECTM1, SELENOM, SELENOP, SEMA3F, SEMA4B, SEMA4G, SEMA5A, SEMA6A, SEMA7A, SERPINB13, SERPINB2, SERPINB3, SERPINB4, SERPINE1, SERPINE2, SERPINF1, SERTAD4, SFTA2, SFTPA2, SFTPD, SGCD, SGIP1, SGO1, SGO2, SGPP2, SGSM1, SH2B3, SH2D1B, SH3BP5L, SH3RF1, SH3RF2, SH3TC1, SHB, SHC2, SHC3, SHC4, SHE, SHISA9, SIRPB1, SIX2, SLA, SLAMF7, SLAMF9, SLC12A2, SLC12A7, SLC14A1, SLC15A1, SLC16A10, SLC16A12, SLC16A6, SLC16A9, SLC17A9, SLC22A14, SLC22A9, SLC23A3, SLC24A3, SLC26A7, SLC28A2, SLC28A3, SLC29A4, SLC2A10, SLC2A12, SLC2A14, SLC2A3, SLC2A6, SLC30A3, SLC34A2, SLC35E4, SLC43A1, SLC44A4, SLC45A4, SLC4A11, SLC4A3, SLC4A4, SLC4A8, SLC51A, SLC60A1, SLC6A2, SLC6A9, SLCO2B1, SLCO3A1, SLIT3, SLITRK4, SLITRK6, SMAD6, SMAD9, SMARCA1, SMARCD3, SMC4, SMCO2, SMIM18, SMIM3, SMIM43, SMIM5, SMOC1, SMOX, SNAI1, SNCAIP, SNCG, SNTN, SOCS2, SORBS1, SORBS2, SORCS2, SOST, SOWAHB, SOX18, SOX21, SOX6, SOX9, SPAG17, SPAG4, SPATC1L, SPC25, SPEG, SPINK1, SPNS2, SPNS3, SPOCK1, SPON2, SPP1, SPRED1, SPRED2, SPRR1A, SPRR1B, SPRR2A, SPRR2D, SPRR2E, SPRR3, SPRY1, SPRY3, SPRY4, SPTB, SPTSSB, SRCIN1, SRD5A3, SRI, SSTR1, ST3GAL5, ST8SIA4, ST8SIA6, STAC, STAT4, STC1, STC2, STEAP4, STK36, STMN3, STOX1, STRIP2, STS, SUGCT, SULF2, SULT1A2, SUSD2, SUSD3, SUV39H1, SYBU, SYCP2, SYNE1, SYNGAP1, SYNGR3, SYNPO, SYT13, SYT16, SYT2, SYT8, SYTL2, SYTL4, SYTL5, TACSTD2, TAGLN, TAPBPL, TAS1R3, TBX6, TBXAS1, TCAF2, TCF4, TEAD2, TEDC2, TEF, TEKT1, TENM3, TENT5B, TERT, TESPA1, TET1, TEX101, TEX19, TF, TFCP2L1, TFF1, TFF2, TGFA, TGFB2, TGM2, TGM3, TGM4, THEMIS2, THSD4, THSD7A, TICAM1, TIMM23B, TIMP2, TIMP3, TINAG, TINAGL1, TIPARP, TLE6, TLL1, TLR2, TLR3, TM4SF20, TM4SF4, TMC1, TMC8, TMCC3, TMEM130, TMEM139, TMEM150B, TMEM158, TMEM171, TMEM176A, TMEM178A, TMEM213, TMEM217, TMEM229B, TMEM233, TMEM238L, TMEM240, TMEM247, TMEM44, TMEM45A, TMEM74B, TMPRSS11A, TMPRSS11D, TMPRSS2, TMPRSS6, TMPRSS7, TMT1A, TNF, TNFAIP3, TNFAIP6, TNFRSF10D, TNFRSF11B, TNFRSF19, TNFRSF1B, TNFSF14, TNFSF9, TNIK, TNIP3, TNNT1, TNS1, TNS2, TONSL, TOP2A, TOX, TOX2, TP53INP1, TP53INP2, TPBG, TPM2, TPPP, TRABD2A, TRAPPC3L, TREM1, TRIB3, TRIM15, TRIM29, TRIM31, TRIM6, TROAP, TRPA1, TRPM3, TRPM5, TRPV3, TSC22D3, TSPAN1, TSPAN2, TSPAN4, TSPAN8, TUB, TUBA1A, TUBB2A, UAP1L1, UBA7, UBALD2, UCP2, UGT2B11, UGT2B28, UGT2B4, UNC5A, UNC5D, UPK1B, UPK3B, USH1C, USH2A, VAMP5, VASN, VCAN, VEGFA, VEPH1, VGLL1, VIL1, VILL, VIPR2, VNN1, VPS37D, VSIG1, VSIG10L, VSIG2, VSIG8, VSIR, VSNL1, VSTM2L, VSTM4, VTCN1, VWA2, VWA7, VXN, WDR97, WFDC2, WFDC3, WIPF3, WIPI1, WLS, WNT5A, WNT7B, WSB1, WTIP, WWTR1, XDH, XRCC1, YBX2, YJEFN3, YPEL1, ZBBX, ZBTB46, ZBTB47, ZCCHC24, ZDHHC11, ZDHHC11B, ZEB1, ZEB2, ZFP82, ZIC2, ZIC5, ZMAT4, ZMYND15, ZNF141, ZNF322, ZNF346, ZNF366, ZNF385A, ZNF460, ZNF467, ZNF502, ZNF525, ZNF575, ZNF600, ZNF608, ZNF611, ZNF618, ZNF665, ZNF677, ZNF699, ZNF703, ZNF711, ZNF763, ZNF773, ZNF793, ZNF844, ZNF879, ZNF91, ZXDA
Column: 43018_2024_800_MOESM2_ESM.xlsx-Table-6-symbol; 43018_2024_800_MOESM7_ESM.xlsx-Fig_4A-symbol; 43018_2024_800_MOESM12_ESM.xlsx-ED_Fig_4a-symbol

Genes (2053): A2ML1, AADAT, AAK1, AASS, ABCA1, ABCA10, ABCA12, ABCA5, ABCB1, ABCC3, ABCC4, ABHD14A, ABHD3, ACAT1, ACAT2, ACBD7, ACE, ACE2, ACER2, ACKR2, ACKR3, ACOT7, ACP5, ACTA2, ACTBL2, ACTL8, ACTRT3, ACVRL1, ADA, ADAM19, ADAM23, ADAMTS10, ADAMTS9, ADAT2, ADCY3, ADGRE2, ADGRL2, ADH1B, ADH1C, ADH4, ADIRF, ADORA2B, ADRA2A, ADRA2B, ADTRP, AEBP1, AEN, AGMAT, AGPAT5, AGR2, AHCY, AIMP2, AK9, AKAP12, AKAP3, AKR1B1, AKT3, ALCAM, ALDH1A2, ALDH1B1, ALDH3A1, ALDH4A1, ALDOA, ALDOC, ALOX5, ALX1, ALX4, AMIGO2, AMOTL2, AMPD2, AMT, ANAPC1, ANG, ANGPT2, ANGPTL4, ANGPTL6, ANKRD1, ANKRD13A, ANKRD23, ANKRD35, ANKRD37, ANKRD40CL, ANKRD65, ANLN, ANO1, ANO7, ANTXR1, ANXA1, ANXA6, ANXA8, ANXA8L1, ANXA9, APBA1, APBB1, APEX1, APOBEC1, APOBEC3A, APOBEC3D, APOBR, APOC1, APOL4, APOM, AQP1, AQP3, AQP7, ARHGAP11A, ARHGAP11B, ARHGAP24, ARHGAP29, ARHGAP6, ARHGEF10, ARHGEF39, ARHGEF40, ARK2N, ARMC2, ARMCX1, ARMCX6, ARRDC4, ARRDC5, ART5, ASAP3, ASB8, ASB9, ASF1B, ASGR2, ASPM, ASTN2, ATAD2, ATAD3C, ATAD5, ATG9B, ATP10B, ATP12A, ATP2A3, ATP2B3, ATP6V0D2, ATP6V1B1, ATP6V1C2, ATP9A, ATXN7L2, AUNIP, AURKA, AURKB, AVIL, AVPR2, AZGP1, B3GALT5, B3GNT4, B3GNT8, B4GALNT3, BACH2, BAG2, BAIAP2L2, BASP1, BCAS1, BCAT1, BEND3, BEX1, BEX2, BEX3, BEX4, BFSP1, BGN, BHLHE41, BIN2, BIRC3, BIRC5, BLM, BLNK, BMF, BMP2, BMP4, BMP6, BNC2, BNIP3, BNIP5, BOLA3, BORA, BPNT1, BRCA1, BRCA2, BRIP1, BRSK1, BRSK2, BTC, BTN3A1, BTN3A2, BTN3A3, BTNL8, BUB1, BUB1B, BYSL, C11orf21, C12orf75, C18orf54, C19orf38, C19orf81, C1QBP, C1QTNF12, C2, C21orf58, C2orf72, C4BPB, C4orf46, C5, C5orf34, C6orf132, C6orf141, C7, C7orf57, C9orf40, CA1, CA2, CA3, CA9, CABYR, CACHD1, CACNA1A, CACNA1C, CACNA2D4, CADPS, CALHM2, CALHM3, CALML5, CAMK1, CAMK2B, CAMK4, CAPN8, CARD16, CASP1, CASP5, CATSPERE, CATSPERG, CAV1, CAVIN4, CBARP, CBLB, CBLN3, CC2D1B, CC2D2A, CCAR2, CCDC102A, CCDC144A, CCDC150, CCDC170, CCDC18, CCDC28B, CCDC33, CCDC69, CCDC8, CCDC80, CCDC85B, CCDC86, CCDC88A, CCDC88C, CCL17, CCL22, CCL28, CCN1, CCN2, CCNA2, CCNB1, CCNB2, CCND1, CCND2, CCNE2, CCNF, CCNI2, CCNO, CCRL2, CD109, CD14, CD19, CD320, CD34, CD36, CD6, CD68, CD7, CD74, CD8B, CDC20, CDC25A, CDC25C, CDC45, CDC6, CDC7, CDCA2, CDCA3, CDCA4, CDCA5, CDCA7, CDCA8, CDH11, CDH2, CDH23, CDH3, CDIP1, CDK1, CDKL1, CDKN2B, CDKN3, CDRT4, CDT1, CDX1, CEACAM5, CEACAM6, CEACAM7, CELF4, CEMIP, CENPA, CENPE, CENPF, CENPH, CENPI, CENPK, CENPL, CENPM, CENPN, CENPO, CENPP, CENPU, CENPW, CEP128, CEP295NL, CEP55, CES3, CFAP144, CFAP221, CFAP418, CFAP46, CFAP92, CFD, CFI, CFTR, CGNL1, CGREF1, CHAC2, CHADL, CHAF1B, CHEK1, CHEK2, CHFR, CHI3L2, CHN1, CHRNA5, CHRNA7, CHST11, CHST13, CHST14, CHST4, CHTF18, CIITA, CILP2, CIMAP1B, CIMIP2C, CIP2A, CISH, CIT, CKAP2, CKAP2L, CKMT2, CKS1B, CKS2, CLCA4, CLCN7, CLCNKA, CLDN11, CLDN17, CLDN2, CLDN8, CLEC12A, CLEC2B, CLIC1, CLIC3, CLIC5, CLIP3, CLIP4, CLSPN, CMKLR2, CMPK2, CMSS1, CNFN, CNGA1, CNIH3, CNTFR, CNTNAP2, COCH, COL11A2, COL12A1, COL16A1, COL1A1, COL1A2, COL27A1, COL2A1, COL3A1, COL4A1, COL4A2, COL5A2, COL5A3, COL6A6, COL9A3, COQ3, COTL1, COXFA4L2, COXFA4L3, CPAMD8, CPAP, CPB1, CPEB2, CPEB3, CPM, CPQ, CPXM2, CRACD, CREB3L1, CREBRF, CREG2, CRIM1, CRLF1, CRMP1, CRNN, CROT, CRYAB, CRYGS, CSAD, CSF2RB, CSGALNACT1, CSN1S1, CST1, CST5, CTHRC1, CTNNAL1, CTPS1, CTSC, CTSE, CTSO, CTSS, CTSZ, CXCL1, CXCL10, CXCL14, CXCL17, CXCL2, CXCL3, CXCL6, CXCL8, CYB5R2, CYC1, CYFIP2, CYP11A1, CYP1B1, CYP27A1, CYP27B1, CYP2E1, CYP2J2, CYP2W1, CYP46A1, CYP4F8, CYRIA, DAB2, DACT3, DAND5, DAPK2, DAPK3, DAPP1, DBF4, DBF4B, DCAF12L2, DCBLD2, DCK, DCLRE1B, DCPS, DCTD, DDIAS, DDIT4, DEFB1, DENND2C, DEPDC1, DEPDC4, DEPDC7, DERL3, DGKI, DHCR7, DHDH, DHFR, DHODH, DHRS2, DHRS4, DHRS9, DIAPH3, DIO2, DIPK1A, DKK1, DLGAP3, DLGAP5, DLK1, DLK2, DLX3, DMBT1, DMC1, DMD, DNA2, DNAAF11, DNAAF8, DNAH10, DNAH17, DNAH2, DNAH6, DNAI4, DNAJC15, DNASE1L3, DNPH1, DOC2B, DOCK11, DOK1, DOK7, DPF1, DPP4, DPYD, DPYSL4, DRD2, DRICH1, DRP2, DSCC1, DSEL, DTD1, DTL, DTYMK, DUOX1, DUOX2, DUOXA1, DUOXA2, DUSP18, DUSP2, DUSP4, DUSP6, DUSP9, DYNLRB2, DZIP1, E2F1, E2F3, E2F7, EBF4, EBPL, ECHDC3, ECT2, EDN1, EDN2, EEF1B2, EEF1E1, EFCAB6, EFEMP2, EFHC2, EFNB3, EGLN3, ELF3, ELFN2, ELOVL5, ELOVL6, ELP4, EME1, EMX1, EN1, ENGASE, ENKUR, ENO1, ENTPD1, ENTPD2, EPB41L2, EPHA2, EPHA7, EPHA8, EPHB4, EPHB6, EPOP, EPPIN, ERBB4, ERCC6L, EREG, ERF, ERFE, ERN2, ERV3-1, ERVMER34-1, ESCO2, ESPL1, ETV1, ETV3, ETV4, ETV5, EVA1B, EVL, EXO1, EXOC3L4, EXOSC3, EXOSC5, EYA1, EYA2, F12, F13A1, F2R, F3, FA2H, FAAP24, FABP3, FABP4, FABP5, FADS1, FADS2, FADS6, FAM111B, FAM149A, FAM169A, FAM171B, FAM178B, FAM209A, FAM216A, FAM229A, FAM3B, FAM81A, FAM89A, FAM9C, FANCA, FANCB, FANCD2, FANCD2OS, FANCG, FANCI, FARSB, FASN, FBL, FBLN5, FBN2, FBXL13, FBXL16, FBXO32, FBXO43, FBXO5, FCMR, FDCSP, FDXACB1, FEN1, FER1L6, FFAR2, FGF13, FGF19, FGF2, FGF22, FGFBP1, FGFR1, FGFR2, FGFR4, FHDC1, FHL2, FIBCD1, FIRRM, FJX1, FKBP5, FKBP7, FLACC1, FLG2, FLNA, FLT3LG, FLYWCH2, FMC1, FMNL3, FMO5, FN1, FNIP2, FOSL1, FOXA1, FOXA2, FOXC2, FOXL1, FOXL2, FOXM1, FOXN3, FPR1, FRAT1, FRMD1, FRMD3, FSCN1, FST, FSTL1, FXN, GABARAPL1, GABRP, GAD1, GADD45G, GAL, GAL3ST1, GAL3ST4, GALNT18, GALNT6, GALNT9, GAMT, GAPDH, GAREM2, GARIN5A, GAS2L3, GAST, GBP1, GBP2, GBP3, GBP4, GCAT, GCNT4, GCOM1, GDF7, GEM, GFUS, GINS1, GINS2, GINS3, GINS4, GIPC2, GJB1, GJB5, GJC1, GJC2, GK, GLB1L2, GLIS2, GLP2R, GLRA3, GLS2, GLUL, GMPR, GNAI1, GNB4, GNG7, GNL3, GOLGA6L7, GOLGA8A, GP6, GPA33, GPAT3, GPER1, GPNMB, GPR155, GPR161, GPR17, GPR19, GPR37L1, GPRIN2, GPRIN3, GPS2, GPX2, GPX7, GRAMD1C, GRID2IP, GRIP1, GRIP2, GSDMA, GSDMB, GSDMC, GSS, GSTA4, GSTM3, GSTO1, GSTZ1, GTF2IRD2B, GTSE1, GUCY1A2, GXYLT2, GYG2, H1-3, H1-4, H1-5, H2AC11, H2AC13, H2AC14, H2AC20, H2AC21, H2AC4, H2AX, H2BC11, H2BC18, H2BC26, H2BC9, H3C10, H3C3, H3C6, H3C8, H4C11, H4C3, H4C5, H4C8, H4C9, HACD1, HAGHL, HAL, HAS1, HASPIN, HAUS4, HAUS7, HDAC9, HDHD5, HECW2, HEG1, HELLS, HERC3, HES5, HES6, HES7, HHIPL1, HINT1, HIP1R, HIRIP3, HJURP, HK2, HLA-B, HLA-DMA, HLA-DMB, HLA-DOA, HLA-DPA1, HLA-DPB1, HLA-DQA1, HLA-DRA, HLA-E, HLF, HMBS, HMCN2, HMGB2, HMGN2, HMMR, HNF4A, HNF4G, HNRNPAB, HOPX, HOXB2, HOXB8, HOXC11, HOXD10, HOXD11, HOXD13, HPDL, HROB, HS6ST3, HSD11B2, HSD17B2, HSD17B3, HSD17B6, HSF2BP, HSPA1A, HSPA2, HSPA4L, HSPB1, HSPB8, HSPD1, HSPE1, HTR3A, HTR3B, HTRA1, HTRA4, HUNK, IARS1, ICAM2, ID3, ID4, IDNK, IDO1, IER3, IFI16, IFI30, IFI44, IFI44L, IFIT2, IFIT3, IFITM10, IFITM2, IFNL1, IFRD2, IGDCC3, IGF1, IGF2, IGFBP2, IGFBP4, IGFBP6, IGFBP7, IGFL1, IGFL2, IGFL4, IGFN1, IGSF10, IGSF5, IHH, IL11, IL11RA, IL17D, IL17RB, IL18R1, IL1R1, IL1R2, IL20RA, IL27RA, IL2RG, IL34, IL36R, IL36RN, IL38, IL4I1, IMPDH1, IMPDH2, INCA1, INCENP, INHBA, INHBB, IPCEF1, IPO4, IQCN, IQGAP3, IRF1, IRF8, IRS1, ISM2, ISOC2, ISYNA1, ITGA5, ITGA6, ITGAE, ITGAX, ITGB1BP2, ITGB3BP, ITGB7, JAM3, JAML, JHY, JPH4, KAT2B, KAZALD1, KCNB2, KCNC4, KCND1, KCNG1, KCNIP3, KCNJ15, KCNJ16, KCNJ2, KCNJ4, KCNK3, KCNK6, KCNMB4, KCNN4, KCNQ3, KCNS1, KCNT1, KHK, KIAA0040, KIAA0513, KIF11, KIF14, KIF15, KIF18A, KIF18B, KIF1A, KIF20A, KIF20B, KIF22, KIF23, KIF24, KIF2C, KIF4A, KIFC1, KIRREL1, KIT, KITLG, KLHDC8A, KLHDC8B, KLRG2, KNDC1, KNL1, KNSTRN, KNTC1, KPNA2, KPNA7, KPRP, KRT10, KRT14, KRT18, KRT27, KRT28, KRT31, KRT78, KRT79, KRT8, KRTAP19-5, KRTAP2-3, KRTAP3-2, KRTAP3-3, KRTAP4-9, KRTAP5-10, KRTAP9-3, KRTAP9-4, KRTDAP, L1CAM, LAMA1, LAMA3, LAMP3, LAPTM5, LARGE2, LAT, LAT2, LBHD1, LCK, LCN2, LDHA, LDHB, LDLRAD4, LEF1, LEMD1, LENG9, LGALS1, LGALS2, LGALS3, LGI4, LGR6, LHX1, LHX5, LHX6, LIFR, LIG1, LIN9, LIPE, LIPG, LIPK, LIPN, LIX1L, LMCD1, LMNB1, LMNB2, LMO2, LNP1, LNX1, LONRF3, LOXL1, LOXL4, LRATD1, LRCH4, LRFN4, LRG1, LRIF1, LRP8, LRRC26, LRRC32, LRRC36, LRRC46, LRRC4C, LRRC75B, LRRK2, LRWD1, LSMEM1, LTB, LTBP4, LY6D, LY6G6C, LYNX1, LYPD2, LYPD8, MAB21L4, MACROD2, MAD1L1, MAD2L1, MAF, MAGEA11, MAK, MAL, MAN1C1, MAOB, MAP1B, MAP1LC3A, MAP2, MAP2K6, MAP3K12, MAP4K1, MAP6D1, MAP9, MAPK10, MAPK8IP2, MAPRE2, MARVELD1, MATR3, MAZ, MB21D2, MCAM, MCM10, MCM2, MCM3, MCM4, MCM5, MCM6, MCOLN1, ME3, MEF2C, MELK, MERTK, MESP2, METAP1D, METTL1, MGAT4A, MGAT5B, MGLL, MGP, MIA, MICB, MISP3, MKI67, MLC1, MLIP, MLXIPL, MMACHC, MMD, MME, MMP7, MND1, MNS1, MOCS1, MOGAT2, MOGAT3, MPDZ, MPIG6B, MPP2, MPPED2, MPV17L, MPV17L2, MRAS, MRM1, MROH7, MRPL3, MRPS21, MS4A8, MSMB, MSRB3, MST1R, MT-ATP8, MT1A, MT1E, MT1G, MT1H, MT1M, MT1X, MT2A, MT3, MT4, MTFR2, MTG1, MTHFD1, MTTP, MUC1, MUC13, MUC15, MUC20, MUC21, MUC4, MUC5AC, MUC5B, MUCL3, MX2, MXD3, MXRA8, MYB, MYBBP1A, MYBL1, MYBL2, MYC, MYCL, MYD88, MYEF2, MYEOV, MYH15, MYL2, MYLIP, MYO18A, MYO1A, MYOM1, MYPN, MYRFL, MYT1L, MYZAP, N4BP2L1, N4BP3, NAGS, NATD1, NBEA, NBPF26, NBPF9, NCAPD2, NCAPD3, NCAPG, NCAPG2, NCAPH, NCCRP1, NCF2, NCF4, NCS1, NDC1, NDC80, NDNF, NDP, NDRG1, NDRG2, NDUFA7, NDUFAF2, NDUFAF4, NEBL, NECTIN3, NEFH, NEIL3, NEK2, NELL2, NETO2, NEU4, NEXN, NFE2, NHERF2, NHERF4, NID1, NINJ2, NINL, NLE1, NLRC5, NME1, NME3, NME4, NME5, NMNAT2, NMNAT3, NMU, NNMT, NOP16, NOP2, NOS2, NOSTRIN, NOTUM, NOX5, NOXO1, NPIPB15, NPM3, NPNT, NPSR1, NPY1R, NR2C2AP, NRG1, NRG2, NRGN, NRIP3, NRN1, NRP2, NRXN1, NRXN3, NT5DC3, NT5E, NTN1, NTN4, NTS, NTSR1, NUDT1, NUDT15, NUDT7, NUDT8, NUF2, NUP210, NUP62CL, NUSAP1, NUTM1, NWD1, NWD2, NXNL2, NXPH4, OASL, OBSL1, ODAPH, ODC1, OIP5, OLFM1, OLFM2, ONECUT3, ORC1, ORC6, OSBPL6, OSTM1, OTOGL, OTUD1, OVOL2, P2RY11, P4HA1, PADI2, PAICS, PALM2AKAP2, PALMD, PAQR8, PARM1, PARPBP, PARVB, PAX9, PBK, PCED1B, PCLAF, PCOLCE, PCOLCE2, PCSK9, PDCD2L, PDE4B, PDE5A, PDE7B, PDE8B, PDK1, PDK3, PDK4, PDSS1, PDZD2, PDZK1IP1, PDZRN3, PEG10, PELI2, PF4, PFAS, PFDN6, PFKFB3, PFKFB4, PGAM1, PGBD5, PGF, PGLYRP4, PHEX, PHF19, PHYHD1, PI3, PIDD1, PIF1, PIGR, PIK3AP1, PIK3IP1, PIMREG, PIP, PIP5K1B, PIWIL1, PKIB, PKMYT1, PKN3, PLA2G10, PLA2G2E, PLA2G2F, PLA2G4C, PLA2R1, PLAAT4, PLAC8, PLAT, PLAU, PLCB2, PLCB4, PLEC, PLEK2, PLEKHF1, PLEKHG4B, PLEKHG7, PLEKHS1, PLGRKT, PLK1, PLK4, PLLP, PLOD2, PLP2, PLSCR4, PLTP, PLXDC1, PLXDC2, PLXNA2, PLXNB2, PLXND1, PMAIP1, PMFBP1, PMP22, PNLIPRP3, PNO1, PNPLA6, POC1A, POF1B, POLA2, POLD1, POLD2, POLE2, POLQ, POLR1E, POLR1G, POLR3G, POLR3K, PON3, POU2AF3, POU2F3, POU3F4, POU5F1, POU5F1B, POU6F1, PPBP, PPFIA4, PPIH, PPIL1, PPM1L, PPP1R1B, PPP1R36, PPP1R3G, PPP2R2C, PRC1, PRDM16, PRDM5, PRDM9, PRELID3A, PRF1, PRICKLE4, PRIM1, PRIMA1, PRKAR1B, PRKAR2B, PRKDC, PRNP, PROB1, PROC, PROCR, PROM1, PRPF19, PRPS2, PRR11, PRR15, PRR27, PRR36, PRR5-ARHGAP8, PRR7, PRSS21, PRSS23, PRSS27, PRTFDC1, PSAT1, PSCA, PSG4, PSMC3IP, PSPH, PSRC1, PTGER1, PTGER2, PTGS2, PTHLH, PTN, PTPN22, PTPRD, PTPRR, PTPRZ1, PTTG1, PUS1, PUS7, PXDC1, PXK, PYCR1, PYGL, PYGO1, QKI, QPCT, QPCTL, QTRT1, RAB24, RAB26, RAB34, RAB36, RAB3B, RAC2, RAC3, RACGAP1, RAD51, RAD51AP1, RAD51AP2, RAD54L, RADIL, RAET1L, RALGAPA2, RAN, RANBP1, RARB, RARRES1, RASA3, RASGEF1B, RASGRF1, RASGRF2, RASGRP1, RASSF4, RASSF8, RBL1, RBM11, RBM38, RBMS3, RBP1, RBPMS, RBPMS2, RCC1, RCL1, RCOR2, RDH12, RDM1, RECQL4, REG1A, RENBP, REXO1, RFC3, RFC4, RFC5, RFLNB, RGL1, RGS14, RGS16, RGS2, RGS9, RGSL1, RHBDL1, RHBG, RHCG, RHEBL1, RHOU, RHOXF1, RIMKLB, RIPK3, RIPOR2, RIPPLY3, RLN2, RMI2, RNASE4, RNASE6, RNASE7, RNASEH2A, RNF125, RNF144B, RNF152, RNF157, RNF183, RNF186, RNF207, RNF224, RNF24, RNFT2, ROBO1, ROBO3, RPL14, RPL18A, RPL31, RPL35A, RPL41, RPL7A, RPP40, RPS15A, RPS18, RPS19, RPS2, RPS21, RPS23, RPS26, RPS27, RPS29, RPS3, RPS3A, RPS4Y1, RPS7, RPTN, RRM2, RRS1, RSAD2, RTL8A, RTL8C, RTN4RL1, RTP4, RTTN, RUMY4, RUNDC3B, RUVBL1, S100A10, S100A12, S100A2, S100A3, S100A4, S100A5, S100A6, S100A7, S100A8, S100A9, S100G, S100P, S1PR5, SAA1, SAA2, SACK1D, SACK1E, SALL2, SALL4, SAMD11, SAMD9L, SAP30, SAPCD2, SASS6, SAXO2, SCD, SCEL, SCGB3A2, SCHIP1, SCIN, SCLY, SCMH1, SCN9A, SCNN1B, SCNN1D, SDC2, SDR9C7, SEC14L4, SEC31B, SECTM1, SELENBP1, SELENOP, SELL, SEMA3A, SEMA5A, SEMA6A, SEMA6C, SEMA7A, SERPINA12, SERPINB13, SERPINB2, SERPINB3, SERPINB4, SERPINB7, SERPIND1, SERPINE1, SERPINE2, SERPINF2, SESTD1, SFXN2, SFXN4, SGO1, SGO2, SH2D2A, SH2D5, SH3BP2, SHC2, SHCBP1, SHD, SHH, SHMT1, SHOC1, SHOX2, SIGIRR, SIVA1, SIX1, SKA1, SKA3, SLC15A3, SLC16A1, SLC16A11, SLC16A6, SLC16A7, SLC17A7, SLC19A1, SLC1A4, SLC1A5, SLC22A1, SLC22A14, SLC23A3, SLC24A3, SLC25A15, SLC25A19, SLC25A20, SLC25A22, SLC25A27, SLC25A30, SLC25A34, SLC25A37, SLC26A11, SLC26A3, SLC27A1, SLC27A3, SLC27A5, SLC29A1, SLC29A2, SLC29A3, SLC2A1, SLC2A12, SLC2A9, SLC30A2, SLC30A3, SLC30A4, SLC31A2, SLC34A2, SLC35D4, SLC35F2, SLC35G1, SLC39A2, SLC3A1, SLC40A1, SLC45A3, SLC49A3, SLC4A5, SLC4A8, SLC5A1, SLC5A11, SLC60A1, SLC6A11, SLC6A14, SLC7A1, SLC7A11, SLC7A5, SLC7A8, SLC8A1, SLC9A2, SLC9A4, SLC9B2, SLCO2B1, SMAD9, SMC1B, SMIM5, SMKR1, SMPD1, SMPD3, SMPDL3B, SMPX, SMS, SNAI2, SNED1, SNRNP25, SNRNP40, SNRPA1, SNRPF, SNRPG, SNRPN, SNX10, SOCS2, SOD2, SOD3, SORD, SOSTDC1, SOWAHB, SOWAHD, SOX2, SOX6, SP140, SP8, SPAG16, SPAG4, SPAG5, SPANXB1, SPARC, SPART, SPC24, SPC25, SPINK1, SPINK5, SPINK6, SPINK7, SPMIP5, SPON1, SPRED1, SPRED2, SPRED3, SPRR2B, SPRY1, SPRY4, SPTBN5, SQLE, SRD5A3, SRGAP3, SRM, SRPK3, SRPX2, SRRM3, SSBP2, SSPN, STARD4, STAT3, STC2, STEAP1, STEAP3, STEAP4, STMN1, STMN3, STOX1, STRA6, STX19, STXBP5L, SULT1A2, SUSD2, SUSD3, SUV39H1, SUV39H2, SYBU, SYCP3, SYN1, SYNE3, SYNGR4, SYNPO, SYP, SYT11, SYT14, TACC3, TAGAP, TAMALIN, TAPT1, TBC1D31, TBC1D9, TBR1, TBX2, TBX3, TBX5, TBXAS1, TCAF2, TCEA3, TCEAL5, TCEAL8, TCF19, TCF4, TCHH, TCHHL1, TCN1, TCP11L2, TEAD3, TECPR1, TEDC2, TELO2, TENT5B, TESC, TEX30, TFAP4, TFDP1, TFF2, TFPI, TFPI2, TFRC, TGFB2, TGFBI, TGM6, THBS1, THOC3, THRB, THSD7A, TICRR, TIMM8A, TIMP3, TINCR, TIPE1, TIPIN, TK1, TK2, TLCD3B, TLE2, TLE6, TLR3, TLR5, TLX1, TM4SF5, TMC6, TMC7, TMC8, TMEM127, TMEM132B, TMEM140, TMEM145, TMEM158, TMEM169, TMEM176A, TMEM178A, TMEM200A, TMEM201, TMEM240, TMEM253, TMEM45A, TMEM80, TMEM97, TMPRSS11B, TMPRSS11D, TMPRSS11F, TMPRSS2, TMPRSS7, TMSB4X, TMT1B, TMUB2, TNC, TNFAIP3, TNFRSF10B, TNFRSF11B, TNFRSF13C, TNFRSF18, TNFSF10, TNFSF14, TNIK, TNNC1, TNS4, TOM1, TOMM40, TONSL, TOP1MT, TOP2A, TOX, TP53AIP1, TP53I11, TP53INP1, TP53INP2, TPK1, TPM2, TPX2, TRABD2A, TRAIP, TRAP1, TRIB3, TRIM2, TRIM22, TRIM31, TRIM52, TRIM6, TRIM63, TRIM7, TRIP13, TRO, TROAP, TRPM5, TSACC, TSC22D3, TSPAN32, TSPAN7, TSPAN8, TTC27, TTC39B, TTF2, TTK, TUBA1B, TUBAL3, TUBB, TUBB2B, TUSC3, TWIST1, TWNK, TXNIP, TYMP, TYMS, UBA7, UBE2C, UBE2S, UBE2T, UBXN8, UCHL1, UCK2, UFSP1, UGT2B15, UGT2B17, UHRF1, URB2, USP13, UST, UTS2, VAMP1, VAMP5, VASH2, VASN, VCAN, VGF, VGLL1, VIL1, VIM, VIPR2, VNN1, VRK1, VRTN, VSIG10L, VSIG2, VSIG8, VSIR, VWA2, VWA5A, VWA7, WASF1, WDHD1, WDR12, WDR3, WDR4, WDR62, WDR76, WDR97, WFDC12, WFDC2, WFDC5, WNK2, WNT2B, WNT3, WNT4, WWTR1, XKRX, XRCC2, XRCC3, YBX1, YBX2, YJEFN3, YPEL1, YPEL2, ZBED2, ZBP1, ZC3H12C, ZC3H12D, ZC3HAV1L, ZDHHC1, ZDHHC13, ZFHX2, ZFHX4, ZFP36, ZFP36L1, ZFP69B, ZGRF1, ZIK1, ZMAT1, ZMYND15, ZNF117, ZNF215, ZNF223, ZNF235, ZNF239, ZNF264, ZNF273, ZNF280B, ZNF284, ZNF365, ZNF367, ZNF425, ZNF442, ZNF460, ZNF467, ZNF480, ZNF485, ZNF503, ZNF518B, ZNF519, ZNF551, ZNF558, ZNF585B, ZNF596, ZNF620, ZNF695, ZNF711, ZNF773, ZNF821, ZNF836, ZNF852, ZNF862, ZNF91, ZNF93, ZPLD1, ZRANB3, ZSCAN18, ZSCAN31, ZSCAN4, ZWILCH, ZWINT, ZXDB
Column: 43018_2024_800_MOESM2_ESM.xlsx-Table-7-symbol; 43018_2024_800_MOESM12_ESM.xlsx-ED_Fig_4b-symbol

Paper: PMC11424490 (part 1 of 2)
